Paper: PMC12497874
Source: Rummagene, which extracts columns of genes from supplementary tables. Genes are given as human symbols even where the study used another organism, and not in the table's order.

Column: 41598_2025_18450_MOESM3_ESM.xlsx-Differential_gene_expression-Gene
Genes (1357): ABCC10, ABCF1, ACACA, ACAP1, ACIN1, ACTB, ACTG1, ACTR1B, ADAR, ADGRE5, ADGRG1, ADI1, ADIPOR2, ADNP2, ADPGK, ADRB2, AGAP4, AHCTF1, AHNAK, AHR, AIP, AKAP10, AKAP13, AKAP9, AKNA, ALG13, AMD1, AMPD2, ANAPC4, ANAPC7, ANGEL2, ANKFY1, ANKRD11, ANKRD12, ANKRD13C, ANKRD17, ANKRD36, ANKRD36B, ANKRD36C, ANKRD44, ANKRD49, ANKZF1, ANXA1, ANXA2, ANXA2R, ANXA6, AP1G1, AP1G2, AP1M1, APLP2, APMAP, APOL6, AQP3, ARAP2, AREG, ARF3, ARGLU1, ARHGAP17, ARHGAP25, ARHGAP26, ARHGAP30, ARHGAP45, ARHGEF1, ARHGEF2, ARHGEF6, ARHGEF7, ARID1A, ARID1B, ARID4B, ARID5A, ARL4A, ARL4C, ARL6IP1, ARL6IP5, ARPC1B, ARPC2, ARPC5L, ARRDC2, ASCC3, ASXL1, ATF3, ATF4, ATG2A, ATM, ATP1A1, ATP1B1, ATP1B3, ATP2A2, ATP2A3, ATP5F1B, ATP5F1D, ATP5PO, ATP6AP2, ATP6V1B2, ATP6V1H, ATR, AUP1, AURKAIP1, B2M, B4GALT1, BAG6, BAZ2A, BCL11B, BCL3, BDP1, BECN1, BEND4, BHLHE40, BICDL1, BICRA, BIRC3, BLOC1S2, BLTP3A, BLZF1, BMAL1, BOD1L1, BPTF, BRD2, BRWD3, BTF3, BTG1, BTG2, C11orf58, C12orf57, C12orf75, C9orf72, C9orf78, CALCOCO1, CALM1, CALR, CAPN15, CAPRIN2, CARHSP1, CARMIL2, CASP8, CAST, CBR3, CBX4, CBX6, CCAR1, CCDC12, CCDC66, CCDC88C, CCL3, CCL3L1, CCL4, CCL5, CCNDBP1, CCNL1, CCNL2, CCNT2, CCP110, CCSER2, CCT2, CD164, CD247, CD3G, CD4, CD44, CD48, CD5, CD52, CD55, CD6, CD69, CD74, CD83, CD8A, CD99, CDC14A, CDC37L1, CDKN1A, CDKN2D, CEBPB, CEBPD, CELF1, CEMIP2, CENATAC, CENPC, CENPT, CEP295, CEP78, CEP85L, CERT1, CFL1, CFLAR, CHCHD10, CHD1, CHD2, CHMP1B, CHMP4A, CHTOP, CITED2, CLASP2, CLDND1, CLEC2B, CLTC, CMC1, CMIP, CMTM7, CNOT1, CNOT6L, CNOT9, COMMD2, COPA, COPE, COPS6, COQ8A, CORO1A, CORO2A, COTL1, COX5A, COX5B, CPNE1, CPSF1, CPSF4, CRBN, CREM, CRK, CRTC2, CRYBG1, CSF3R, CSK, CSKMT, CSNK1E, CSNK1G2, CSNK2A1, CSNK2A2, CSRNP1, CST7, CTC1, CTDNEP1, CTSA, CTSS, CTSW, CUEDC2, CUL1, CWC15, CWC25, CWF19L2, CXCR4, CYBA, CYCS, CYLD, CYTH1, CYTH4, CYTIP, DAXX, DAZAP1, DBF4, DBT, DCP2, DCTN1, DDIT3, DDIT4, DDX17, DDX18, DDX21, DDX24, DDX27, DDX39A, DDX3X, DDX3Y, DDX46, DDX51, DDX55, DDX6, DEDD2, DENND4A, DENND4B, DENND5A, DGKA, DGKD, DGKZ, DGUOK, DHDDS, DHX15, DHX36, DIAPH2, DIS3L2, DLG1, DNAJA1, DNAJA4, DNAJB1, DNAJB14, DNAJB6, DNAJC10, DNAJC14, DNAJC15, DNAJC2, DNAJC25, DNAJC3, DNM1L, DNMT1, DOCK10, DOCK11, DOCK2, DONSON, DOP1B, DPM1, DRAP1, DSTYK, DTNBP1, DTWD2, DTX3, DUSP1, DUSP2, DUSP28, DUT, DYNC1LI1, DYNLL1, DYRK1A, DYRK2, DZIP3, EAF1, ECPAS, EDARADD, EEF1A1, EEF1B2, EEF1D, EEF2, EFHD2, EFTUD2, EGR1, EHBP1, EHMT1, EIF1, EIF1AX, EIF2AK4, EIF3A, EIF3D, EIF3E, EIF3H, EIF3M, EIF4A2, EIF4A3, EIF4E3, EIF4G2, EIF5, EIF5B, ELOVL5, ELP1, ELP2, EMB, EML3, EML4, ENC1, ENY2, EP300, EPB41, ERGIC2, ERLEC1, ERN1, ESCO1, ESF1, ETV3, EVI2B, EWSR1, EXO5, EXOSC10, EZH2, EZR, FAM107B, FAM110A, FAM120AOS, FAM13B, FAM169A, FAM177A1, FAM193B, FAM204A, FAM53B, FAM53C, FAU, FBP1, FBXO32, FBXO38, FCF1, FCHSD1, FCRL6, FEM1C, FGD3, FGFBP2, FGR, FLNA, FMNL1, FNBP1, FNIP1, FNIP2, FOS, FOSB, FOSL2, FOXJ2, FOXK1, FOXP1, FTH1, FTSJ3, FURIN, FUS, FUT8, FXYD5, FYB1, FZR1, G3BP1, GADD45A, GADD45B, GALC, GALK2, GALNT2, GALT, GAPDH, GATA3, GBF1, GBP2, GBP5, GDI1, GGA1, GGA3, GGPS1, GHDC, GLS, GLUD1, GMCL1, GMFB, GMNN, GNA13, GNAI2, GNAO1, GNAS, GNG2, GNLY, GOLGA4, GOLGA8A, GOLGA8B, GON4L, GPATCH8, GPD1L, GPR183, GPR65, GPR68, GPRIN3, GPSM3, GRIPAP1, GRK2, GRK5, GRPEL1, GTF2I, GTF3C3, GTPBP1, GTPBP10, GUK1, GZMA, GZMB, GZMH, GZMK, H2AZ1, H3-3B, H4C6, HAPLN3, HAPSTR1, HARS1, HBP1, HBS1L, HCLS1, HCST, HECTD4, HEMK1, HERC1, HERC5, HERPUD1, HEXIM1, HINT1, HIPK1, HIRIP3, HMCES, HMGB1, HMGB2, HMGCR, HMOX2, HNRNPA1, HNRNPAB, HNRNPH1, HNRNPL, HNRNPLL, HNRNPUL2, HOOK1, HOPX, HP1BP3, HPS1, HSH2D, HSP90AA1, HSP90AB1, HSPA1B, HSPA5, HSPA8, HSPH1, HUWE1, ID1, ID2, ID3, IER2, IER3, IER5, IFIH1, IFIT1, IFIT2, IFIT3, IFITM1, IFITM2, IFNG, IFNGR1, IFRD1, IK, IKZF3, IL10RA, IL12RB1, IL2RB, IL2RG, IL32, IL6ST, IL7R, ILF3, IMMP1L, INPP5D, INSL3, INTS6, IPO5, IQGAP2, IQSEC1, IRF1, IRF2BP2, IRF3, IRS2, IST1, ITGAL, ITGB1, ITGB2, ITGB7, ITK, ITPRIP, ITSN2, JMJD1C, JMJD6, JMY, JUN, JUNB, JUND, KANSL1, KANSL2, KANSL3, KCNAB2, KCTD13, KDM2A, KDM2B, KDM3A, KDM3B, KDM6B, KDM7A, KGD4, KIF20B, KIF21A, KIF5B, KLF10, KLF12, KLF2, KLF6, KLHL24, KLHL7, KLRB1, KLRD1, KLRF1, KLRG1, KMT2A, KMT2C, KMT5C, KPNA3, KPNA6, KPNB1, LARP7, LBH, LCP1, LDHA, LDHB, LDLR, LEF1, LENG8, LEPROTL1, LFNG, LGALS1, LGALS8, LIMD2, LINS1, LITAF, LIX1L, LMAN1, LMBR1L, LMF2, LMNA, LPAR6, LPIN2, LRRC8C, LRRFIP1, LSP1, LTB, LTO1, LUC7L2, LUC7L3, LUZP1, LYAR, LYSMD3, LYST, MACF1, MAF, MAF1, MAGED2, MAL, MAN2A1, MAN2A2, MAP1LC3B, MAP3K11, MAP3K14, MAP3K8, MAP4K1, MAP4K4, MAPK3, MAPK8, MAPRE2, MARCKSL1, MARK3, MAST4, MAZ, MBD2, MBP, MBTPS1, MCL1, MCOLN2, MCRS1, MDM4, MECP2, MED1, MED13, MED15, METAP1, METAP2, MFSD12, MFSD8, MICU1, MID1IP1, MIDEAS, MIER1, MINK1, MLF2, MLLT10, MLLT6, MMD, MMS19, MORC2, MORF4L1, MPHOSPH8, MPHOSPH9, MREG, MRPS21, MSI2, MSN, MT2A, MTA2, MTCH1, MTDH, MTF2, MXD1, MYADM, MYC, MYCBP2, MYH9, MYL6, MYLIP, MYO1F, MYO1G, MYO5A, NAA16, NABP1, NACA, NAIP, NAP1L1, NAPEPLD, NARF, NASP, NBEAL1, NCAPD3, NCK1, NCOR1, NCR3, NCS1, NDEL1, NDUFC1, NDUFS1, NDUFS3, NDUFS6, NDUFS8, NEDD9, NEU1, NFATC2IP, NFE2L2, NFKBIA, NFKBIZ, NHLRC2, NHSL2, NIPBL, NKG7, NKTR, NLRC5, NLRP1, NMD3, NMRK1, NOLC1, NONO, NOP14, NOP56, NOP58, NOTCH2, NPAT, NPC1, NPIPA5, NPIPB5, NPM1, NR3C1, NR4A1, NR4A2, NR4A3, NUAK1, NUAK2, NUCKS1, NUCLEOLIN, NUDT19, NUDT3, NUFIP2, NUP85, NUP98, NXF1, OASL, OCIAD2, ODC1, ODF2L, OFD1, OGA, OGT, OPA1, OPTN, ORAI1, OSBP, OSER1, OTUD5, P4HB, PABPC1, PAFAH1B1, PAFAH2, PAG1, PAK2, PALS1, PAN2, PAN3, PARP12, PARP14, PARP8, PASK, PATL2, PAXBP1, PAXX, PBRM1, PBXIP1, PCED1A, PCED1B, PCF11, PCGF1, PCGF3, PCM1, PCNT, PCNX4, PCSK7, PDE12, PDE4B, PDE4D, PDIA3, PELI1, PER1, PFKFB3, PFN1, PGK1, PHACTR2, PHC1, PHC3, PHF12, PHF3, PHIP, PHLDA1, PIEZO1, PIGG, PIH1D1, PIK3IP1, PIK3R1, PIK3R5, PIP4K2A, PLAAT4, PLEC, PLEK, PLEKHB2, PLEKHG2, PLK3, PLP2, PMAIP1, PNISR, PNN, PNP, PNRC1, POFUT4, POGZ, POLB, POLD3, POLR2A, POLR2J2, POLR2J3, PPFIA1, PPIA, PPIB, PPIG, PPIL3, PPIL4, PPM1N, PPP1R12A, PPP1R15A, PPP1R16B, PPP1R35, PPP2CA, PPP2R2A, PPP2R3C, PPP2R5C, PRDM1, PRDM2, PRELID3B, PREX1, PRF1, PRKAR1A, PRKAR2A, PRKCD, PRKCH, PRNP, PRP4K, PRPF3, PRPF38B, PRPF39, PRPF8, PRPSAP2, PRR14, PRRC2B, PRRC2C, PRRG3, PSIP1, PSMA4, PSMA7, PSMB2, PSMB6, PSMC6, PSMD1, PSMD13, PSMD2, PTAR1, PTBP1, PTCD3, PTGER4, PTK2B, PTOV1, PTP4A2, PTPN18, PTPRC, PUM2, PURA, PXK, PYHIN1, QKI, QRICH1, R3HDM4, RAB2A, RAB5IF, RABEPK, RAC2, RACK1, RAD23A, RANBP2, RANBP6, RANBP9, RAP1B, RAP1GAP2, RAPGEF1, RASA3, RASSF5, RB1CC1, RBBP4, RBBP6, RBM25, RBM38, RBM6, RCAN3, RCOR3, RDH11, REEP4, REL, RELA, RELT, RER1, REST, RETREG3, REXO1, RGCC, RGS1, RGS2, RHEB, RHOB, RHOF, RHOG, RHOT1, RIC1, RICTOR, RIOK3, RLIM, RMND5A, RMP64, RNASET2, RNF11, RNF114, RNF145, RNF149, RNF19A, RNF213, RNF5, RNH1, RNMT, RNPC3, RO60, ROCK1, RORA, RPL10, RPL10A, RPL11, RPL12, RPL13, RPL13A, RPL14, RPL15, RPL17, RPL18A, RPL19, RPL21, RPL22, RPL23, RPL23A, RPL24, RPL26, RPL27, RPL27A, RPL28, RPL29, RPL3, RPL30, RPL31, RPL32, RPL34, RPL35, RPL35A, RPL36, RPL36A, RPL37, RPL37A, RPL38, RPL39, RPL4, RPL41, RPL5, RPL6, RPL7, RPL7A, RPL7L1, RPL8, RPL9, RPLP0, RPLP1, RPLP2, RPS11, RPS12, RPS13, RPS14, RPS15, RPS15A, RPS16, RPS18, RPS19, RPS2, RPS20, RPS21, RPS23, RPS24, RPS25, RPS26, RPS27, RPS27A, RPS28, RPS29, RPS3, RPS3A, RPS4X, RPS5, RPS6, RPS7, RPS8, RPS9, RPSA, RRAGA, RRN3, RSBN1L, RSRC2, RSRP1, RTRAF, RUNX3, RUSF1, S100A10, S100A4, SACM1L, SAMD4B, SAMHD1, SAMSN1, SAR1A, SARAF, SART3, SAT1, SATB1, SBDS, SC5D, SCAF11, SCAF4, SCAPER, SCFD1, SCML4, SCO1, SDAD1, SDCBP, SDR39U1, SEC22B, SEC31A, SEC61B, SEL1L, SEL1L3, SELENOO, SELL, SEMA4D, SERF2, SERPINB9, SERTAD2, SETDB2, SF1, SF3B1, SF3B3, SFPQ, SFSWAP, SFT2D2, SFXN1, SGK1, SGSM2, SH2B3, SH2D1A, SH3BGRL3, SHFL, SHKBP1, SIRPG, SKP1, SLAMF7, SLC12A6, SLC20A1, SLC25A3, SLC2A3, SLC35B3, SLC38A2, SLC43A1, SLC44A2, SLC4A10, SLC4A7, SLCO1B1, SLF1, SLFN13, SLFN5, SLTM, SLU7, SMAD7, SMARCA4, SMARCA5, SMARCD2, SMC4, SMC6, SMCHD1, SMG9, SNRK, SNRPA1, SNRPB, SNRPN, SNX4, SOCS3, SON, SP3, SPAG9, SPG11, SPOCK2, SPON2, SPSB3, SPTAN1, SPTBN1, SPTY2D1, SREBF2, SREK1, SRGAP2C, SRGN, SRPK2, SRRM1, SRRM2, SRRT, SRSF10, SRSF11, SRSF2, SRSF5, SRSF7, SSBP3, ST6GAL1, STAT2, STAT3, STAT6, STAU1, STIM1, STIP1, STK10, STK24, STK38, STK4, STMN1, STOM, SUCO, SUGP2, SUN1, SUN2, SUPT5H, SUPV3L1, SUSD6, SYF2, SYNE1, SYNE2, SYTL2, TADA2B, TAF10, TAF1C, TAF2, TAGAP, TAGLN2, TAOK1, TAOK3, TAP2, TAPBP, TARDBP, TBC1D25, TBC1D2B, TCAP, TCERG1, TCF7, TCP11L2, TCTA, TDP2, TENT5C, TEP1, TERF2, TES, TFIP11, TFRC, TGFB1, TGFBR1, TGFBR3, TGIF1, TGOLN2, THOC1, THOC2, TIFA, TIPRL, TLE3, TLE4, TM9SF3, TMA7, TMC8, TMCO1, TMED2, TMEM11, TMEM123, TMEM131L, TMEM201, TMEM259, TMEM50B, TMEM87A, TMEM94, TMOD3, TMSB10, TMSB4X, TMUB2, TMX4, TNF, TNFAIP3, TNKS2, TNPO1, TNRC6A, TOB1, TOMM7, TOX, TP53INP1, TPD52, TPM3, TPR, TPT1, TRA2B, TRABD, TRABD2A, TRAF1, TRIM11, TRIM22, TRIM27, TRIM38, TRIM41, TRIM44, TRNT1, TSC2, TSC22D3, TSEN54, TSHZ2, TSN, TSPAN32, TSPAN5, TSPYL2, TSPYL5, TTBK2, TTC13, TTC3, TTC32, TTN, TUBA1A, TUBA1C, TUBB, TUBB4B, TUBE1, TULP4, TUT4, TUT7, TWSG1, TXNIP, TXNL4A, TYW3, UBA3, UBA52, UBAP2, UBAP2L, UBB, UBC, UBE2A, UBE2I, UBE2N, UBE2S, UBE3A, UBE4A, UBN1, UBR4, UBTD1, UBXN11, UBXN2A, UBXN4, UCHL5, UFD1, UFL1, UNC119B, USP10, USP14, USP15, USP22, USP24, USP3, USP34, USP47, USP48, USP7, UTRN, VCL, VCPIP1, VIM, WAPL, WASHC3, WDR1, WDR26, WDR55, WRAP73, WRNIP1, WTAP, XBP1, XCL2, XIAP, XPO6, XRCC5, XRN1, YBX1, YIPF4, YME1L1, YPEL3, YPEL5, YTHDC1, YWHAQ, YWHAZ, ZBP1, ZBTB10, ZBTB35, ZBTB39, ZBTB7B, ZC3H12A, ZC3H12D, ZC3H18, ZC3H6, ZC3HAV1, ZEB2, ZFAND5, ZFC3H1, ZFP36, ZFP36L1, ZFP36L2, ZFPL1, ZMAT2, ZMYM2, ZNF101, ZNF133, ZNF165, ZNF207, ZNF26, ZNF264, ZNF276, ZNF292, ZNF316, ZNF318, ZNF331, ZNF394, ZNF507, ZNF518A, ZNF567, ZNF595, ZNF605, ZNF622, ZNF638, ZNF683, ZNF687, ZNF90, ZNF93, ZNG1A, ZRANB2
